Paper: PMC9537620
Gene lists read by software from the paper's tables and supplementary files (Rummagene). Names were converted to human gene symbols, whatever the organism studied; row order is not kept.

Column: 5423694.f13.txt--Table_7S_127_mRNAs_of_ME1_and_28_lncRNAs_of_ME2_ME3_and_ME4_formed_224_correlation_links_with_an_R_0_8_p_0_05
Caption: Table 7S: 127 mRNAs of ME1 and 28 lncRNAs of ME2, ME3, and ME4 formed 224 correlation links with an |R| > 0.8 (P < 0.05)  Click here for additional data file
Genes (47): ABCA13, ANXA3, ARG1, BCL2L15, BPI, BTNL8, C11orf42, CAMP, CD177, CEACAM1, CEACAM3, CEACAM8, CHI3L1, CHIT1, CRISP2, CXCL1, CYP27A1, CYP4F3, DAPK2, DEFA3, EPHX3, FCAR, FLT1, GJB6, GPR84, GUCY2C, HP, KCNJ15, LTF, MMP25, MMP8, MMP9, NAV3, OLFM4, OLR1, OR52K1, OR52K2, PADI2, PDXK, PGLYRP1, PPFIA4, RETN, RGL4, RILPL1, S100P, TNFRSF10C, TRPA1

Column: DM2022-5423694.nxml--TF
Caption: the 18 hub genes by ChEA3 website. The top 10 TFs were listed in **Table 2**  Top 10 predicted transcription factors (TFs) for the hub genesLTFCREB5CREB3L3NFE4NR1H4ATF5ZNF438TBX10HNF4ANR1I2
Genes (9): ATF5, CREB3L3, CREB5, HNF4A, LTF, NR1H4, NR1I2, TBX10, ZNF438
